Source: Rummagene, which extracts columns of genes from supplementary tables. Genes are given as human symbols even where the study used another organism, and not in the table's order.

Genes (10): CPQ, EOGT, EPCIP, ITGA5, ITGB1, NDST1, PIGK, PKD1, PKD2, TSPAN4
Column: 41598_2025_29304_MOESM3_ESM.xlsx-Sheet1-Table_S1_List_of_Migrasome-related_genes

Genes (7): EOGT, EPCIP, ITGA5, ITGB1, NDST1, PIGK, PKD2
Column: 41598_2025_29304_MOESM4_ESM.xlsx-Sheet1-Table_S2_LncRNAs_highly_correlated_to_migrasome-related_genes

Paper: PMC12764946
